Paper: PMC10229128
Source: Rummagene, which extracts columns of genes from supplementary tables. Genes are given as human symbols even where the study used another organism, and not in the table's order.

Column: elife-82617-supp2.xlsx-IFNG_2h_STAT1_Piccolo-ALT_ID
Caption: and IFN-stimulated response element (ISRE; E-value=1.01 × 10–442) motifs within the STAT1 ChIP-seq peaks (**Supplementary file 2**)  Murine BMDM ChIP-seq motif enrichment using XSTREME
Genes (233): NFIC, NFIL3, BHLHE40, ZNF263, HSF1, MLXIPL, RAX, HMBOX1, CREB1, ELK3, LMX1A, STAT3, CTCF, ETS1, BSX, ELF3, MEF2B, FOXK1, PAX7, CEBPD, KLF13, FOXD2, ZSCAN4, ZBTB33, HEY1, POU3F2, MITF, EVX2, NRL, SP3, ELK4, ESR1, KLF16, NRF1, YY1, IRF5, HSF4, CEBPB, VAX1, MLX, ELF5, SP2, HES5, POU2F2, ETV5, HINFP, CEBPG, IRF9, EGR4, NR2F1, JUNB, NKX6-1, NKX6-2, RREB1, KLF5, IRF2, VSX1, RBPJ, CTCFL, TBXT, FOXC2, POU3F4, MEF2A, FLI1, ERF, PDX1, RORA, BATF3, RUNX2, PAX3, NEUROD1, KLF4, FOSL1, SP1, POU3F3, GLI2, HNF1A, POU4F1, JDP2, ATF4, MEF2C, ZNF24, HIF1A, IRF7, FOXP2, RUNX1, CDX2, ESRRB, MYC, EGR1, FOXD1, ZNF384, LMX1B, ZBTB7C, LHX6, MNX1, NFYB, HOXB3, HOXB13, BCL6B, POU5F1, EGR2, CDX1, HOXA13, ETV2, POU4F3, ZNF740, POU2F1, PBX3, ETV1, XBP1, TFEB, RARA, VDR, MNT, RFX4, ERG, RUNX3, PHOX2A, YY2, ELK1, SOX15, HEY2, RFX5, DUX4, HSF2, POU6F1, ETV4, PBX2, DUXA, NR2C2, ELF4, POU4F2, SPIC, FOXB1, FOXO4, FOS, OLIG2, RFX3, SPI1, NR4A2, FEV, KLF14, IRF3, STAT1, FOXI1, TCF7L2, ETV6, HOXD11, HNF4G, MAX, JUN, NFYA, FOXA1, ONECUT3, SPDEF, RXRG, MAFK, CREB3, FOXC1, E2F4, NR2F2, FOSL2, FOXP3, HLF, DLX6, ESR2, EHF, FOXL1, RXRB, EVX1, SP8, DBP, POU3F1, HNF1B, OLIG3, OTX2, FOXP1, JUND, ONECUT2, CEBPE, MXI1, NEUROD2, NR4A1, POU1F1, HOXB2, FOXG1, ZBTB7A, ZNF143, MYCN, RFX2, EGR3, MEOX1, FOXO6, IRF1, ETV3, USF1, MZF1, CREB3L1, MAFG, KLF9, ALX3, FOXK2, ATF7, TFE3, VAX2, MEOX2, IRF8, GMEB2, E2F6, ASCL1, HOXA10, NFE2, TEF, BHLHE41, PROP1, SPIB, POU6F2, TFEC, LIN54, SP4, MEF2D, USF2, ONECUT1, IRF4, FOXF2, CEBPA, MAFF, POU5F1B, BACH2, ELF1, TWIST1, CLOCK

Column: elife-82617-supp2.xlsx-IFNG_1_5h_STAT1_Platanitis-ALT_ID
Caption: and IFN-stimulated response element (ISRE; E-value=1.01 × 10–442) motifs within the STAT1 ChIP-seq peaks (**Supplementary file 2**)  Murine BMDM ChIP-seq motif enrichment using XSTREME
Genes (217): TBXT, LEF1, LMX1B, FOXB1, SP2, ESRRB, IRF4, KLF4, NR4A2, MYCN, CDX2, ONECUT1, HOXD11, CREB3L1, HSF1, POU3F4, RUNX3, TFEC, IRF8, IRF2, LIN54, DBP, SP3, MNX1, ZNF24, RELA, XBP1, ZNF740, MAFG, SPI1, IRF5, FOXP1, JDP2, DLX6, DUXA, ZNF143, ETV4, SIX2, HSF2, POU2F1, NR2F1, HES7, PRDM1, MNT, ELK3, FOXO6, HINFP, ESR2, MLXIPL, KLF13, MXI1, ATF7, RAX, ESR1, FOXA1, E2F6, BACH2, SPDEF, BATF3, STAT3, MEF2C, MLX, ELF5, SP1, FOXC1, JUND, FOXG1, POU3F3, PROP1, VAX2, NFIC, ETS1, MEOX2, CREB1, POU3F1, GSX2, NFYA, CREB3, RBPJ, HNF1B, ZSCAN4, RUNX1, MEOX1, JUN, MAFK, MZF1, POU5F1, MEF2B, RUNX2, MITF, POU6F2, EGR1, RFX5, RXRG, POU6F1, ELK1, NFYB, FOXD1, ETV2, MYC, LHX6, ELF1, ETV6, NEUROD1, HOXB13, CEBPA, SP8, RFX2, BHLHE41, KLF9, NKX6-1, IRF7, FOS, FOXP3, RFX3, VDR, POU4F3, FOXP2, POU1F1, EGR4, MAX, POU3F2, CEBPG, TEF, MAFF, POU4F2, ERG, HMBOX1, NRL, JUNB, RFX4, ELF4, HEY1, FOXI1, CEBPD, TFDP1, FOXO4, FOSL2, ETV3, ONECUT3, KLF16, NFE2, BHLHE40, SRY, MEF2A, STAT1, KLF14, MEF2D, IRF1, PHOX2A, HSF4, FOXK1, NKX6-2, USF1, POU5F1B, TFE3, FOXC2, VAX1, ZNF384, ZNF263, NR1H4, ELK4, HNF1A, SREBF1, HIF1A, TFEB, ZBTB33, RXRB, ERF, ZNF354C, NR2C2, KLF5, HOXA13, HEY2, ETV1, RORA, GLI2, SPIB, IRF3, IRF9, FOXK2, EGR2, SPIC, PAX5, EGR3, CEBPE, CTCFL, ZBTB7C, CEBPB, LMX1A, FOXD2, USF2, FOXF2, ZBTB7A, ETV5, FOSL1, EHF, POU4F1, DUX4, NRF1, HOXD13, PAX3, RARA, ATF4, CLOCK, FLI1, POU2F2, CTCF, ELF3, PBX1, ONECUT2, HLF, FEV, RREB1, SP4, NR2F2, FOXL1

Column: elife-82617-supp6.xlsx-IFNG_2h_STAT1_Piccolo-motif_alt_ID
Caption: STAT1 are significantly enriched for GAS motifs when compared against unbound elements (E-value 2.08×10–71, **Supplementary file 6**)  Differential B2_Mm2 motif enrichment analysis using AME
Genes (40): ID4, THAP1, RUNX3, NFIX, TFEC, JDP2, FOSL2, FOS, STAT3, CTCFL, FOSL1, HIC2, POU4F2, CTCF, OLIG3, MAX, MLXIPL, MNT, ESR2, TCF4, MXI1, ZBTB7A, RUNX2, TCF3, MYC, TFAP2C, TFAP2B, STAT1, OLIG2, RUNX1, JUNB, JUND, NEUROD2, USF2, RBPJ, USF1, TFEB, CLOCK, TFE3, MYCN

Column: elife-82617-supp6.xlsx-IFNG_1_5h_STAT1_Platanitis-motif_alt_ID
Caption: STAT1 are significantly enriched for GAS motifs when compared against unbound elements (E-value 2.08×10–71, **Supplementary file 6**)  Differential B2_Mm2 motif enrichment analysis using AME
Genes (16): THAP1, STAT3, HIC2, RUNX2, MAX, STAT1, NFIX, USF2, RBPJ, TFEC, CTCFL, TFEB, USF1, TFE3, CTCF, MLXIPL
